Paper: PMC11850654
Gene lists read by software from the paper's tables and supplementary files (Rummagene). Names were converted to human gene symbols, whatever the organism studied; row order is not kept.

Column: research.0626.f1.docx-2-Primers
Genes (5): MYL3, NPPB, GAPDH, CSRP3, NPPA
